Paper: PMC10273650 (part 2 of 2)
Source: Rummagene, which extracts columns of genes from supplementary tables. Genes are given as human symbols even where the study used another organism, and not in the table's order.

Column: 12967_2023_4228_MOESM8_ESM.xlsx-DEPs_of_four_diseases_in_EVs-Unnamed_2
Genes (93): VSIR APOM ATP1B3 RCN2 PRDX2 PIGN ATP1A1 FARSA BAG5 PROSER2 HSPA5 PDXDC1 TGOLN2 RANGAP1 ABCC1 ANKS1A SERPINF2 ARHGEF6 DLG3 PIK3R6 SLC25A35 SCRN3 CLPTM1L PDIA4 SERPING1 CHUK MYO1D MESD SELP RBCK1 GBA2 PCYOX1L CCT2 RUVBL2 ITIH2 LMAN2 LAMTOR2 ATRN VKORC1L1 MADD DOCK8 LHFPL2 BIRC2 DOCK5 ITIH1 SEL1L RNASE4 CLDN3 NAXE VPS13A NT5C3A TTC27 S100A14 HPR INHBE EMC2 GLA CERT1 BST1 WASHC3 YWHAH EHD4 BAK1 ORMDL3 RDH11 HSPA9 LMAN1 PPIH APOF TAOK3 SAR1B CIAO1 SLC16A7 CRTAC1 SVIL HSPD1 SAA1 AZGP1 FBLN1 TSPAN15 LRG1 LTB4R GPLD1 AGT UPF2 TST RELCH NUCB2 WASHC5 PTRHD1 EML4 ZC3H7B NDUFA5

Column: 12967_2023_4228_MOESM8_ESM.xlsx-DEPs_of_four_diseases_in_EVs-Unnamed_3
Genes (105): SLC6A4 DOLK SELENBP1 PTPN1 HIF1AN PPFIA1 BAG6 BST1 JAK2 FCN1 SLC38A5 GEMIN5 STIM1 PLA2G12A RDH11 TIPRL COPZ1 LTB4R EDC4 MRPL22 CALML3 COX6C SLC6A6 DCAF7 HDLBP PPIH NDUFAB1 SPPL2A GIPC3 ATAD1 PAPSS2 INPP5D S100A11 LMBRD2 SNAPIN NIT1 PALM2AKAP2 RAB5A GLCCI1 HYPK DEFA1 PITRM1 ARRB1 SHMT1 EIF3E ABHD16A VPS16 COX5A RAP2C SESTD1 TAF15 KANK2 FAH DUSP19 ABRACL PFDN1 TC2N VAMP5 SLC27A4 FAM177A1 VAPB CD47 PIN1 LMAN1 FBLN1 SEL1L MTX2 SH3BGRL2 STX18 CCDC88C DENND4C ARHGEF2 FBXL8 HUWE1 SURF4 TMEM205 TM9SF4 NAT1 IER3IP1 RAB12 PRDX2 EIF2B5 RPS2 TMX3 STX16 PSMA4 SCRN3 GOSR2 CKAP4 UBE2M GPR107 FARSA EMB TMOD3 TPD52L2 LMF1 STK38 TFPI CBL BLVRA PODXL BRK1 SPR TPT1 RNASEL

Column: 12967_2023_4228_MOESM8_ESM.xlsx-DEPs_of_four_diseases_in_lEVs-Unnamed_1
Genes (179): AGT HPX RIPK1 PSMD9 CLCC1 STK38L NCKAP1 PITPNA TBXAS1 TMEM40 RHAG HSPA9 SDC4 WDR48 WIPI1 TNIK CCZ1 CNPY3 TRAP1 MYH9 MYL12A WBP2 NID1 EPHX2 PGM2L1 ABCD1 CDC50A SERPINA3 A1BG MRPL4 GYPA RAB3C CDS2 DDI2 APOA1 MYADM APOA4 CKAP4 ZC3H7B DOCK2 UBE2G2 GRK3 PRSS1 DERL1 SERPINA1 PPIL3 C1S CERT1 UBE4A EFHD2 PFDN5 CRACD CAT UBR2 NECAP2 VWF RAB22A SERPING1 MYG1 COPS5 SLC4A1 ACTN1 MT-CYB BET1 MTFR1L TOMM22 ERO1A LMF1 H4C1 G6PD RDH11 CAMP RTN3 PPP4C MASP1 TWF1 NACA MLST8 ERGIC1 C8B CD44 VDAC1 ADISSP HMGCL CST3 SERPINA7 ERC1 KIAA2013 C9 ANK1 MECR TMEM41B TXNDC17 C4A SPTB NDRG1 GBP2 ATP5F1A HBA1 ENSA ORM1 GNG7 ATRN MPO KLC4 SERPINC1 L3HYPDH FRMD4B COX6C EPB42 CD55 S100A9 UBL7 EIF4EBP1 FLG DDB1 ENPP4 PPP1R3E MAP2K2 RAB33A SLC2A1 SLC29A1 DUT CHCHD3 CSTB RHD CASP6 EPB41 NUDT2 CHP1 LRG1 KPNA1 SOD2 EIF3K PRDX2 TPM4 STUB1 RNASE1 WDR7 C16orf54 EIF4G3 ATL3 EXTL2 POTEF FAHD2A TXN2 DNAJC11 AZGP1 AGK FCN3 PIK3C3 HP ACP2 ACSS2 JUP ATP2A3 TOMM40 EMC2 SEPTIN5 STX12 DLAT CHCHD4 RPLP0 CPT1A PRKCD TMEM179B S100A7 OCIAD1 MICU2 NUDT5 PIP4P1 MAP4K5 FCHSD1 TGM1 CSNK1G3 S100A8 ENDOD1 HINT1 SLA2

Column: 12967_2023_4228_MOESM8_ESM.xlsx-DEPs_of_four_diseases_in_lEVs-Unnamed_2
Genes (158): SEPTIN7 GCN1 TMCC2 CAMP ARFIP1 CHMP3 STX8 EIF3K IQGAP1 ROCK1 GSTK1 LSS PLXNB3 RPL30 BLOC1S4 PMPCB S100A8 SPTB ERLIN1 STK38 ARG1 HP SAMD9 SEL1L GDAP1 LCP1 CTSD LPP MPO S100A9 NDUFB10 SLC12A7 NDUFAF3 CHCHD4 ANO10 TMEM40 RPLP0 UBXN4 EIF2B3 ADAMTS13 SLC6A6 TOMM22 TOMM20 VDAC1 TRAF2 HDGF TMEM163 PDE5A RGL2 BLVRA S100A12 BAG2 TSPAN18 EZR RHD COG5 SAA1 TBCEL SERINC3 SOD1 ORM1 MON1A SLC4A1 RIPK1 ACADVL MYCBP2 EIF3J GBF1 CRYZL1 EPB41 CLIC1 TBK1 ATP5ME CARMIL1 MRPS7 TBC1D5 STX18 SOD2 GIT1 TMED10 CDK5 NFU1 SAMM50 DEGS1 HCLS1 PTBP1 PTMS C1RL GMIP IRAG2 DEFA1 CBX3 CYBB TGFB1 BORCS8 TPM4 SRGAP2 FHIP2A LAT ALG11 MYCBP USO1 STT3A CD44 ATP2C1 ESYT2 LOC102723407 DTYMK ITCH MT-ND4 EEF1A1 AFG3L2 ARL2 CCDC22 PSMC6 GP1BB PSAP KHSRP AKR1A1 SLC12A6 FAM3C TUBB6 NAA10 MECR TWF1 RHOT2 SYPL1 PSMB3 GYPC DDI2 MCCC1 TNPO2 MLXIP PLCB2 TRIM25 TRIM40 PAWR MAN2C1 CLCC1 MBOAT7 CA2 TARDBP COX6C EFHD2 PRNP SLC29A1 RDH11 TBC1D13 SEPTIN5 AIMP2 RPTOR ITPR2 JUP NCDN SERPINF1 DCPH1 GIPC1 HS1BP3

Column: 12967_2023_4228_MOESM8_ESM.xlsx-DEPs_of_four_diseases_in_lEVs-Unnamed_3
Genes (260): ORAI1 BCHE PRDX2 LCLAT1 SLC16A3 SERPINF2 CYB5A PAWR CD47 CFH ANK1 RGS6 PSMC6 PAFAH1B2 SOD2 PON1 DTYMK KLKB1 ADAMTS13 COX6C C9 PSMD9 MYL12A RPIA MYH9 SLC12A6 TYK2 TBXAS1 TXNDC12 PTP4A3 IQGAP1 C1R STK38L GC PDE2A VARS1 MECR CRTAP UBQLN1 NAA10 BZW2 TGM1 APOE TOMM6 FLOT2 MROH1 MYADM CYBB GGCT NUMB ORM1 APOC1 GBP2 MPL DOCK7 RIPOR2 APOB ADRM1 NOMO2 PSMC4 GDAP1 PTGS1 ACY1 MARCKS UFM1 EPS15L1 HLA-B MYCBP2 ORM2 RNASE1 C6 RBP4 GNB5 TM9SF3 ECM1 GYPC SUMF1 LMF1 RTCB PMPCB PFDN5 COPZ1 NUDT3 CFI ABRACL UBXN4 CFHR1 SMYD3 AGPAT4 DAAM1 MON2 CHCHD4 TLN2 SERPINA4 RPLP0 NCKIPSD H4C1 F13B CAT AMT LYZ SERPINA3 GFPT1 OSTC ERMP1 FLG PRPSAP2 LNPEP AFG3L2 HPX LAMTOR1 APOA2 DEGS1 COPS5 LRG1 HP PRKCD SERPING1 TIMM8A DRG2 DMTN APOBEC3C SPTA1 RBCK1 FAM3C DHX29 CP NFKB1 INPP4B MAN2A2 RTN3 PFDN6 SERPINC1 TPD52 AGAP2 GNS TK2 KYNU KPNA1 CHMP7 KRT2 GUSB LRRC8D C4A ESAM CFL2 SERPINA1 GP1BB TPM2 EMC2 SLC29A1 SYNCRIP APOC2 RTCA KNG1 TAX1BP3 AGT CALD1 C8B CNPY3 APOA1 TRPC6 HBA1 ATP2A3 RCN2 MBLAC2 SUGT1 DECR1 SEC24B FTL ITIH2 SDCBP DOCK8 A1BG FBXO3 PPP2R5A CYB5R3 LCN1 EPB41 ALDH4A1 TPM4 SEPTIN5 TNIK NUDT1 DUT ITIH4 CD44 FKBP1B GSAP ABCB7 AIMP1 SF3B3 TEX264 CCRL2 RAB11A SPTB EIF2B5 VDAC1 KLC4 LCK MBL2 CDS2 C4BPB TRAF2 PPM1L RHD CD40 CAMK1 DBN1 CARM1 MGP SLC6A6 CASP3 DPYD SAMM50 DNAH6 POTEF MSI2 ARFGEF2 PDHA1 ATP2B1 GMPR2 LHFPL2 MYO9B DDI2 MTMR14 RAB6A SLC43A3 RPS2 SELENOP APOA4 TRAPPC11 ARL3 AZGP1 ARF6 RANBP9 STK26 ALCAM C8A ITIH1 HNRNPA3 ACTN1 SAMD9 CSNK2A2 GALT SLC2A1 TMEM40 MAP4 CASP8 SLC4A1 CD38 UBL7 CFB CLNS1A COPE TUBA1C FLG2 ECHS1 LRRFIP2 EEA1

Column: 12967_2023_4228_MOESM8_ESM.xlsx-DEPs_of_four_diseases_in_plasma-Unnamed_1
Genes (130): COPS7B JCHAIN ATP9B ALCAM RHEB LYSMD3 ANG SAA1 LAMA4 PGLS ADK EIF4G3 SLC2A1 ACAD8 TBC1D24 UBE2V2 FKBP2 KIAA2013 HSD17B12 PIGR HBS1L DYNC1LI2 CST6 STK39 SH3BGRL VDAC1 GNS ARHGAP4 UXS1 IFT25 KCNN4 KTN1 MTMR14 DUSP3 UBE3B STRAP DDX19A VPS13C DPM1 DAP ATXN10 STING1 IRAG1 LGALS1 PFKM IPO5 ARHGAP45 ABAT SMYD3 TBC1D9B AOC3 STAT3 ATPAF2 CD58 TMOD3 HSPA4 MTHFR TOR1AIP2 HBB SRGN TNFRSF14 HBG1 TTC5 PRDX2 CERS2 HEXIM1 AGRN DDX6 PLAA AP1S2 SAR1B CRP RNF126 PRPS2 HSPE1 GUCY1A1 CAST PFDN1 ATP1B3 ATP2C1 GSTM1 CEP170 LAMC1 PIP5K1C RNF213 GDI1 OXSM TTC27 GNG8 ACTBL2 SEC13 IQGAP2 KSR1 DBH NECTIN2 FIBP ATL3 TDRKH P2RX1 SNX5 NDUFV2 RAPGEF2 CTSB NEDD4 CALU MAIP1 STX18 FCN3 TUBB6 DYNLL2 FTL HYPK SUGT1 KRT10 PDP1 KRT1 UGGT1 MAPKAPK3 TSPAN2 TIMP3 GMIP TRIM5 SYAP1 SUCNR1 SOD3 FAH PSMC2 NMNAT3 LYST PURB

Column: 12967_2023_4228_MOESM8_ESM.xlsx-DEPs_of_four_diseases_in_plasma-Unnamed_2
Genes (192): TM9SF4 SEPTIN5 PGLS CD44 MT-ND1 PTBP1 MTPN KANK2 ITGB3 BROX RAE1 PI16 TMEM175 GNG7 MPDU1 HBD ATG2A MRPS7 ME2 GPLD1 IFT25 AMPD2 NINJ1 PLSCR3 MT-ND4 TUBB6 CTSW SAA1 GPD1L SELENOO HYCC1 TPD52L2 LOC102724971 PLXNA4 FAM234A RAD23B STING1 NAGK C1orf116 TBC1D10B TPMT NFIL3 MDH2 F12 TMEM43 TRIP10 CYTH2 PRDX6 ASAP1 CAD KTN1 PSMB2 PRSS1 LTN1 APOC2 ANG HBS1L RHOA YWHAH ARMCX3 CCS RABEP1 PRKG1 YARS1 S100A11 GCDH SERPINA5 SEC63 ACAA2 ITPA HGD TUBB PPP1R11 PPP6C GSK3B BIRC6 CLIP1 NDUFB11 PON2 NID1 GALT ALDOC ERMAP PCDH18 SOD3 ARG1 ACTN1 TRIM36 STAT3 DIP2B ACOT8 UBQLN1 PSMA2 SERPINB6 FKBP3 MOSPD2 SCRN1 TSC22D4 PFKM ICOSLG DOK1 SNTB1 MYO5A WNK1 PPP2R5E DBH H4C1 GNB4 TMBIM1 CPNE2 RENBP APOC3 LYVE1 ABCC4 C2CD5 DOCK7 SCRN3 XPNPEP1 ADCY6 CRP PDCD6IP KLC4 ABCB7 GMPPA CDSN ADAM10 HACL2 ROCK2 PDE3A IRAG1 FCN3 EEF1A1 OGA PPP2R5D PRKAG1 IPO7 AKAP19 HRG TIPE2 CCRL2 STX7 NDUFB1 MAP1B CDC42 RPA2 HNRNPL SOD1 SHBG THNSL1 AGRN FGA MGLL NT5C PMVK IRAK1 NIT1 RINL TIMP3 PSMD9 ABCD1 PNKD C1orf50 PDHB MFN1 REPS2 PFDN4 KRT14 JAK3 PSMB3 NAGLU MRPL24 ABI3BP FABP4 NXN LUM PAG1 CD58 GMIP GOLGB1 YBX1 HNRNPA3 TMOD3 CCDC88A ACSF2 DNM2 CORO1B IGFBP2 LARS1 EXTL1 CRLF3 CSNK2A2 PLEKHO1

Column: 12967_2023_4228_MOESM8_ESM.xlsx-DEPs_of_four_diseases_in_plasma-Unnamed_3
Genes (138): FTL RAB38 CDV3 DPYSL2 GP1BA HNRNPA3 DYNLL2 GRK2 COX5B HDHD2 TPM2 CABLES1 SDHB CPNE1 ATG9A CRAT MTHFS RPS12 ABI3BP CCT3 CCNY SLC5A6 CUL1 DYNLL1 COMMD3 ROCK1 RHOT2 RPA3 PIGR TXN2 AQP1 TARS3 PON2 GLIPR2 CLTA NT5DC3 SVEP1 GOSR2 NMNAT3 GEMIN5 GNAI1 HECTD4 KRAS H4C1 MYO1D WDR13 GGA3 KRT1 ACP1 PTPRJ APOA5 PPP1R7 RELN PPP1R3E PFKP UBE3B DDX3X SEC24C RASA3 LGALS1 PURB EDC4 PMVK APAF1 EMC8 FCGR2A CAST SSBP1 UBE2V1 MAP1S HBS1L RASA1 ATG2A MAP3K5 TMOD3 RAB20 DENND4A PTPA KCNN4 ANKRD10 OPHN1 CD37 INPPL1 VTI1B TSPAN2 MYH9 EPDR1 ENO3 SEC61A1 PTBP1 HBA1 SNAP23 RAB11B IARS1 TUBGCP3 SYNCRIP TOMM6 MCAM ATP5PF ATP6V1C1 IFT25 GNL1 IDH3A TOM1L2 CPNE2 PSMD10 TNS1 PLEKHO1 ACOT9 MBNL1 PON3 AKR1B1 MADD TRAPPC9 ANG GMIP SHMT1 USP9X TREML1 UNC45A AGL SEC24B DCPH1 C17orf75 GPR107 MVB12B AP3D1 MYL6 IRAG1 MT-ND1 GALM REPS1 ARHGAP35 KANK2 P2RX1 S100A11 PPP3CA IKBKB

Column: 12967_2023_4228_MOESM11_ESM.xlsx-BD-CTD-Unnamed_4
Caption: Additional file 11: Table S6. Related to Fig. 6B-C. List of predicted drugs by CMap and terms in the drug-protein interaction network by CTD
Genes (34): GCLM CASP3 CALR TXNL1 IL18 VIM ITGA2B HTRA2 SET MAPK1 AKR1B1 FTL MTOR PIN1 EIF2S1 MAPK3 HSPA5 CASP8 NFKB1 ICAM1 RCN2 BAK1 AKT1 NFKB2 B2M IGF2 RPTOR GSR PRKCB HNRNPK PDCD6IP CYBB BCL2L1 XIAP

Column: 12967_2023_4228_MOESM11_ESM.xlsx-SCL-CTD-Unnamed_4
Caption: Additional file 11: Table S6. Related to Fig. 6B-C. List of predicted drugs by CMap and terms in the drug-protein interaction network by CTD
Genes (51): ABCB11 MAPK3 CD68 VCAM1 ICAM1 SRC CASP3 SERPINA1 BAX CASP9 FKBP5 STAT1 BCL2L1 PRMT5 LDHA RHOA TXN SHBG EIF4E OLFM4 ITGAM MTOR ROCK1 SDHA BDNF PIK3R1 SLC2A1 RACK1 SERPINE1 SERPINC1 CRBN PLG SQSTM1 MAPK1 B2M CARM1 ANXA1 PON1 PROS1 TARDBP C4BPB XIAP BIRC2 PTGS1 ADIPOQ PTK2 CASP8 CHID1 HDAC5 CCL5 LPL

Column: 12967_2023_4228_MOESM11_ESM.xlsx-VKH-CTD-Unnamed_4
Caption: Additional file 11: Table S6. Related to Fig. 6B-C. List of predicted drugs by CMap and terms in the drug-protein interaction network by CTD
Genes (59): SQSTM1 RAB11B LTA4H ADK PRDX6 PDK1 COX5B DNAJB11 ITGB1 SET NUDT5 CBX3 SDHA UQCRC2 BCL2L1 YWHAE RCN2 PTGES3 ANXA3 MAPK1 ATG7 GRN TXN ATG5 CHUK RRAS STAT3 PSMB2 VCAM1 CRP PRDX3 LASP1 PSMB4 BAK1 HSP90AA1 BCR BID RELA SELP SOD2 RPL12 LDHB PPIA CLIC4 S100A9 SCRN1 CD44 ACP1 ECH1 MTOR CASP3 STRAP CALR GMFB PMVK AKT1 VAT1 HSPB1 PRDX4

Column: 12967_2023_4228_MOESM7_ESM.xlsx-Specifically_identified_protein-Additional_file_7_Table_S2_Related_to_Supplemental_Figure_1G_211_and_426_proteins_specifically_identified_in_sEVs_and_lEVs
Caption: compendium of molecular data (lipid, RNA, and protein) identified in various types of EVs [2**7**]  Additional file 7: Table S2. Related to Fig. 1B-C and Additional file 1: Fig. S1G-H. List of proteins in the Venn diagrams
Genes (202): MIB2 PDGFD TRIM36 CAPRIN1 GNA15 NUP62 PDCD5 LPL NAT1 PRKD2 NDUFB9 RAE1 CLCN7 RARS1 TTC39B TRAPPC12 JMJD6 UBXN6 CIAPIN1 CPN1 ALPL PAG1 PCID2 SELENOO HSPA2 NEDD4L MT-ND6 AGFG1 FUCA2 YIPF3 EIF4ENIF1 VPS26C BDNF CETN2 CASP7 MIF4GD TRABD ANKRD17 OSBPL3 CXCL3 SLC30A1 POR MGAT4B TAB2 AKT2 GNPTG KCNN4 TDRD7 ADH1C BAIAP2L1 IRAK1 G3BP1 CEP131 RNF7 SIRT5 AP1S1 RAB9B ACSF3 TAB3 FAM117A SDF4 TIMM21 CAMK2G IARS1 BIRC2 CLDND1 WARS1 ADGRE2 SSB CAPN7 TIPRL HNRNPL SDSL MTMR2 TIMP3 LAMTOR4 FAM241A ATPAF2 APIP ABRAXAS2 RALBP1 PIK3R6 LACTB2 PPP2R5E IDI1 DMAC2L OAS3 ANGPTL3 ECHDC1 NCCRP1 CERT1 IAH1 TMEM129 ASCC2 PSME4 YARS1 AVPR1A UBE2R2 LRSAM1 MTHFS ETFDH MIGA2 NEDD4 MMAB TOM1L1 PEX6 CRACD ANKRD27 SFXN5 VPS4A TMEM68 SYVN1 CLRN3 ACACA NKIRAS2 GPR155 FBXO40 ATG2B PRRC2A DARS1 PPP1R14B NQO2 CABLES1 HYI AARS1 CA4 RSPRY1 GRK5 HSPBP1 ANTXR2 SPR LARS1 TRIM3 GMPS SFXN2 HARS1 RUSF1 MRPS5 TTC9C FBXL8 EPRS1 LRRC8C RCN1 RICTOR DPP7 SRSF2 POMK GPRC5C VARS1 DMBT1 ARV1 DBH TGFBRAP1 SLC23A2 CA13 DAGLB CARS1 MTX2 BAIAP2 MLYCD STAMBP ATP6AP1 TRAPPC5 PHYKPL FAF1 ALDH5A1 COG1 PRPSAP1 SERPINB12 SNX5 BTN3A3 SLC38A5 FCGRT ANGPTL6 TRAPPC4 ACSBG1 WASHC3 NFKB2 SETD3 EHBP1 PPP1R21 CDC27 FURIN IGF2 ARHGEF6 ADPRS LBR AIG1 HNRNPA2B1 DMKN COMMD3 DHTKD1 DNAJC16 KPLCE AAGAB BABAM1 VEGFC EVA1B SPPL2A TOMM40L NIPA1 PELO

Column: 12967_2023_4228_MOESM7_ESM.xlsx-Specifically_identified_protein-Unnamed_1
Genes (426): UBQLN2 HNRNPA0 GADD45GIP1 LCAT CARHSP1 EPN1 FARS2 TSNAX UFM1 RPL30 COMTD1 TMED1 DCK SEPTIN1 LARS1 LCLAT1 ABHD14B GORASP2 BNIP2 CTDSP1 DAG1 IFT25 BID UBA5 HEXB PYGM KCNAB2 HM13 DYNLT3 COPS6 XPO4 RABGGTA NAGK BCS1L UCHL3 BCAP29 AMT DLG1 EIF1AX VARS1 SFT2D2 RNASE1 ACOT13 OSGEP MTMR9 EPHX1 DARS1 SDC1 PIK3R4 CTIF BET1 SAMD14 NMD3 TPD52 MSRA ANKMY2 STX5 EPRS1 GSTM1 BLTP1 ADAMDEC1 UBL7 NUDT2 RBM38 EIF3J STK38L MCTS1 GALNT4 WARS1 CIAO2A SEH1L NUBP2 TRAPPC3 FXN GNAI3 NUDT4 CLIC5 SPRYD4 NME2 RMDN3 LGALS12 UQCRFS1 ABCC3 TRAM2 BSDC1 NDUFB1 STING1 CLEC16A GXYLT1 IMPACT DYNLRB1 TECPR2 TMEM87B TRPM8 DENND2C VPS54 ANO10 ASCC3 NPLOC4 NCAM1 MICALL2 MTMR3 GOLM2 FCHSD1 FKBP1B RPS5 DCP1A RPLP0 NFU1 HLA-DPA1 ICAM3 ECI1 GALK2 MBOAT2 REEP5 PRTFDC1 LAMTOR5 MRPS7 NUDT3 RALGAPA1 SLC30A5 TESK2 COX6B1 FIS1 PACS2 BLOC1S6 ACTB MT-ND3 SEC13 RINL RIGI PAXX CERS2 ZPR1 CPNE2 GLCE CDC26 MSI2 DGKZ SMN1 CAMK2D RMDN2 PACC1 RPA2 PSMF1 UBE2L6 SSR1 PITPNA GSTZ1 LRRC57 DAP COPS3 TMPPE MT-ND2 MYCBP CDK2 ACOT8 EIF5B MPV17 RWDD1 GALNT1 SARS1 HACL2 SLC25A13 SLC27A2 TRAM1 LIPA CRACD GTPBP1 MFN2 MAOB PARD3 REEP3 TSC22D4 CSNK1G3 GUK1 IMPDH2 BMP1 ELOC EBP NAPB CRIP2 GLMN FERMT1 EIF4B DNAJB2 MCCC1 CTSB CXCL12 MYG1 TOM1 P2RY8 EVI5L AGK DEGS1 GSK3B SLC35B4 FOCAD BCKDK ARHGAP35 DENND2D CDK5RAP3 PEDS1 DCTN6 LRRC40 CEPT1 NUDT1 ERLIN2 PIP4P1 ITPRID2 CERT1 EMP3 DNPH1 RAB38 POGLUT1 AIMP2 ACP2 GLRX5 SUMF2 MON1A MCCC2 DYNLL2 CYP20A1 NUP93 H4C1 SDC4 NENF KDSR SIGMAR1 HLA-DRA PPIL1 ADD1 GNPAT ARMC6 TXNDC12 RBM8A RARS1 SPG21 ORMDL1 GMFB ATG5 MT-ATP6 CZIB PPP2R5D DNAJB4 CDSN RPE AARS1 BTN3A2 HIP1 RNF126 PPP1CC UBE2G2 FNTA AGRN HNRNPAB DDX17 GSAP TARS3 MRPL53 INPP4B DIPK2A GCSH AGAP2 MVB12B CDC16 RHEB UBE2V1 HAGH HGFAC SLC12A2 UBE3B NDUFB10 CTBP1 DTX3L SMAD2 UBXN4 VMA21 CHKB ALG10 RCC2 PLOD3 CRK ATL3 TMED4 COX20 CEP44 IDH3B RHD GSTM5 CCZ1 STUM TBCEL GPD1L AP2S1 MRPL4 BTF3L4 ARGLU1 RANBP9 RALGAPB RASAL2 GMPPA SBDS CNOT6 PPIL3 P4HA1 TMEM167A SF3B3 BZW1 HARS1 RAB9A DHRS4 PNPT1 PCBD2 ERGIC3 SEC24D SEPSECS ATP5MF SF3B2 SLC25A20 COA3 MIMS2 HEBP2 CARS1 RAB8B SNF8 RAB11A BABAM2 GAB3 RELL1 GMFG SNX6 C1orf50 TMEM87A OGFRL1 RILP SNX16 RMC1 CSDE1 CSNK1A1 CKAP5 RIT1 MYO1F PSMD8 UBN2 MLST8 UQCRQ TBL1XR1 HYCC1 SEC16A SMIM13 ALG5 AK3 PBDC1 DDI2 GALNT2 MARS1 MACF1 SLC12A9 WIPI1 CMC2 CD300A ISOC2 ECHS1 LYPLAL1 NDUFAF3 TCP11L1 ADPRH GPX4 ITPRIP COG6 CHMP2A KRTCAP2 CC2D1B DYNLL1 TMED5 NGLY1 HIKESHI HIBADH CCDC28B YARS1 ARL1 PLEKHF2 SEC24A CBFB PKD2 PIGS ADK AIMP1 RETREG3 GLTP EXOC2 MIX23 SDF2L1 HEBP1 SPCS3 SLC33A1 PRAF2 BORCS7 TRMT112 C17orf75 KATNB1 TMEM43 AGO1 NPC2 PSME2 TRIP13 ZC3H15 RPS28 TRIP4 SCAMP1 KGD4 VPS37B MRPL12 MAPKAPK2 QARS1 HNRNPR OXSM CEP112 PDK2 SNX12 PCBP2 MAVS IARS1 CLCC1 EFL1
